Paper: PMC12187519
Gene lists read by software from the paper's tables and supplementary files (Rummagene). Names were converted to human gene symbols, whatever the organism studied; row order is not kept.

Column: dgaf093.nxml-Table_3-Gene_s_Involved
Genes (9): GNAS SLC34A1 SLC34A3 PHEX NHERF1 FGFR1 CTNS CLCN5 INPPL1
